Paper: PMC3852829
Gene lists read by software from the paper's tables and supplementary files (Rummagene). Names were converted to human gene symbols, whatever the organism studied; row order is not kept.

Column: 1471-2164-14-680-S2.txt--symbol
Caption: the consensus binding sites generated from FOXA1 ChIP-Seq data in A549 cells and hepatic HepG**2**  Additional file 2: Table S2FOXA1 regulatory potential score as well as gene expression in TGF-beta stimulated cells of 0 h and 0.5 h time points (control) against 16-72 h (EMT) for all genes. ‘NA’ means there is no expression data for that gene. Top 200 genes are selected as the predicted FOXA1 target genes  Click here for file
Genes (170): ABCC2 ABCC3 ABHD4 ACBD4 ACBD5 ACP2 ADGRG6 AHCY AHNAK ANG ANKRD30BL ANKRD40 ARHGEF18 ARRDC2 B4GALT5 CALM2 CAPN2 CBFA2T2 CCN5 CDC25C CEACAM16 CNNM1 CP CPN1 CSAD DCDC2 DENND5B DHCR24 DHX32 DNAJC5B DPAGT1 DRC10 DST DUSP1 DUSP6 ECH1 ECT2 EFNA1 ELK3 EXOSC2 F2RL1 FAM53C FGA FGB FGL1 FLOT1 FOS FOXA2 FOXJ3 FOXP1 FRAT1 FRAT2 GCNT3 GDF15 GIP GLRX2 GPD1L GPRC5A GPX2 GUCA1B HAPLN2 HES1 HEXIM1 HEXIM2 HGD HIVEP2 HNF1A HNF1B HR IER3 IER5 IGF1R IKBKG IRF2BPL JUNB KDM6A KLF7 KLF9 KYNU LFNG LGALS8 LURAP1L MAFK MCU MGST1 MTUS1 NAB2 NDUFV2 NEDD1 NEDD4L NEMP1 NFE2L2 NFKBIZ NINJ1 NR1D1 NR1H3 NR2F2 ODC1 PCBP1 PCED1B PDK4 PER1 PHLDB2 PIK3CA PLA2G1B PLCD3 PLD1 PLEKHG3 PLPP3 PON2 PPP1CB RAI14 RAPGEF3 RARB RBMS2 REEP4 RFFL RIN2 RNASE4 RNF213 RPH3AL SARM1 SBK2 SCD SCIMP SCNN1A SEBOX SELENBP1 SEPTIN9 SERPINE1 SHLD1 SIRT4 SLC13A2 SLC1A7 SLC29A3 SLC38A2 SLC45A4 SMAD3 SMARCD1 SORBS3 SPTBN1 SRI STARD10 STOM SULT2B1 SYNPO SZRD1 TFF1 TGFBR2 TGIF1 TM4SF1 TMEM123 TMEM212 TNRC18 TPCN1 TPD52 TXNRD1 UBALD1 UBB UBC UGT2B7 VAMP2 VTN WEE1 WWC3 ZBTB5 ZFX ZMYND8 ZNF585B ZNF740
